Paper: PMC10849551 (part 2 of 3)
Source: Rummagene, which extracts columns of genes from supplementary tables. Genes are given as human symbols even where the study used another organism, and not in the table's order.

Column: media-4.xlsx-outlier_cca1_2_genes-kid_wgcna
Genes (569): AADAC, ABCB11, ABCB4, ABCC2, ABHD14B, ACAD11, ACMSD, ACOT12, ACOX2, ACSM1, ACSM5, ADH4, ADORA1, ADTRP, AFMID, AGMAT, AGMO, AGT, AGXT2, AKR1B10, AKR7A3, ALB, ALDH1B1, ALDH8A1, ALDOB, ALDOC, ANG, ANK2, ANKRD13D, ANKS4B, ANPEP, ANXA8L1, AP1M2, APBB1, APLP1, APOA2, APOA4, APOB, APOC1, APOC3, APOH, APOL3, APOM, AQP4, AQP7, ARG2, ARHGAP20, ARHGAP44, ARHGEF9, ARMCX2, ASGR2, ASIC2, ASL, ASPDH, ASPG, ASS1, ATP10B, ATP1B2, ATP2B2, ATP6V0E2, AZGP1, B3GAT1, B4GALT2, BCAN, BCO1, BHMT, BHMT2, BRSK2, BSN, C1QL3, C5, C9, CA11, CABP1, CACNA1A, CACNA1G, CACNB3, CAMTA1, CARMIL2, CARMIL3, CASZ1, CBARP, CBS, CCDC136, CCL16, CCNB2, CD1D, CDA, CDC50B, CDH1, CDH2, CDH22, CDHR2, CDHR5, CEACAM1, CELSR3, CFI, CGAS, CHD5, CHN1, CHRNA4, CHST1, CIDEC, CLCN4, CLDN15, CLDN2, CLDN3, CLDN7, CLIC5, CLIP3, CLRN3, CNKSR1, CNKSR2, CNTFR, CNTN1, CNTNAP1, COL18A1, CORO2B, CP, CPB2, CPNE9, CREB3L3, CRIP1, CSDC2, CTH, CTNND2, CTSC, CX3CL1, CYP1A1, CYP26A1, CYP2E1, CYP46A1, CYP4B1, CYTIP, DAGLA, DES, DGKB, DHRS4, DHTKD1, DIO1, DLG2, DLG4, DLGAP1, DMGDH, DMTN, DNAJC22, DNAJC6, DNASE1L3, DNM1, DOCK3, DPEP1, DPM2, DPP4, DPYS, DPYSL4, DSP, DTNA, DZANK1, EFR3B, ELOVL2, ENHO, ENO2, ENPEP, ENTPD8, EPCAM, EPDR1, EPHX2, ESRP1, ESRP2, ETNK2, ETNPPL, EXTL1, F13B, F2RL1, F5, F7, FABP7, FADS6, FAM171B, FAM181B, FAM3B, FAM3D, FBP1, FBXO44, FCGBP, FETUB, FGA, FGB, FGFR4, FGG, FGL1, FJX1, FMO1, FMO3, FMO4, FMO5, FRMPD1, FRRS1L, FSD1, FTCD, GABBR1, GABBR2, GABRA4, GALNT9, GARNL3, GCGR, GGT7, GIMD1, GIPC2, GJB1, GLDC, GLYAT, GLYCTK, GNAO1, GNG3, GNMT, GPA33, GPLD1, GPM6A, GPM6B, GPR162, GPRASP2, GPRC5A, GPRC5B, GPSM1, GRIK5, GSTA1, GSTA3, GUCA2A, HAAO, HAL, HAO2, HAP1, HGD, HGFAC, HHLA2, HKDC1, HMGCS2, HNF1A, HNF1B, HNF4A, HNF4G, HOGA1, HPD, HPGD, HPN, HPX, HSD11B1, HSD17B13, HSD17B6, HSD3B1, HYDIN, IDO2, IGF2BP2, IGFALS, IGLON5, IGSF5, IGSF9, IGSF9B, IHH, IL22RA1, INAVA, INHBC, INHBE, INMT, IRF6, ITIH1, ITIH4, IYD, JCHAIN, KCNA2, KCNC3, KCNC4, KCNH2, KCNH3, KCNN2, KIF3C, KIF5C, KIRREL3, KLF4, KLF5, KLHL34, KRT18, KRT19, KRT20, KRT8, KYNU, L1CAM, LAD1, LARP6, LCAT, LCT, LINGO1, LRFN1, LRRC73, LRRN1, MAG, MAGEE1, MAGEE2, MAGI2, MAOB, MAP1A, MAP1B, MAP2, MAP6, MAT1A, MBP, MED12L, MEGF10, MEP1A, MEP1B, MGAM, MIGA1, MINAR2, MISP, MLLT11, MOGAT3, MPPED1, MT3, MTARC1, MTCL1, MTTP, MYO3B, MYO7B, MYPOP, MYZAP, NAALADL1, NACAD, NAGS, NAP1L2, NAPB, NBEA, NCAM1, NCS1, NDRG4, NEURL1, NEURL3, NLRP6, NOVA1, NPTXR, NR0B2, NR1H4, NR1I2, NRCAM, NRGN, NRXN1, NSG1, NTM, NTRK2, OGDHL, OLFM1, OPCML, OSBP2, OSGIN1, OSR2, P4HTM, PAH, PANX2, PAQR8, PBLD, PCDH7, PCK1, PCSK6, PCSK9, PDIA5, PDZD4, PDZK1, PEMT, PERP, PFKFB1, PFN2, PHACTR1, PHYHIP, PHYHIPL, PIGR, PIPOX, PITPNM3, PKLR, PLAC8, PLCD4, PLCH2, PLEKHG6, PLG, PLP1, PLPPR4, PLSCR1, PLXNA3, PMP22, PNCK, PNLIPRP2, PNPLA3, PODXL2, POF1B, PON1, PON3, PPFIA3, PPP1R3G, PPP2R2B, PPP2R2C, PRAP1, PRKAR1B, PRLR, PROC, PRODH2, PROZ, PRR15, PRRT3, PRSS27, PTGDS, PTK6, PTPRH, PTPRN, PYCARD, PZP, QPRT, RAB3A, RASD2, RASEF, RASGRF1, RBM47, RBP2, RBP4, RDH16, RELL2, RGN, ROS1, RPS6KL1, RTN2, RTN4R, RTP3, RUNDC3A, SAA4, SACS, SALL1, SALL2, SARDH, SCG5, SCIN, SCN8A, SDCBP2, SDS, SEMA3B, SEPTIN5, SERPINA4, SERPINA6, SERPINA7, SERPINC1, SERPINF2, SEZ6, SEZ6L2, SGIP1, SGTB, SH2D4A, SH3GL2, SHANK1, SHF, SHISA4, SHISA6, SI, SLC10A1, SLC12A5, SLC13A4, SLC17A1, SLC17A2, SLC17A4, SLC22A1, SLC22A17, SLC22A2, SLC23A1, SLC25A47, SLC26A1, SLC27A2, SLC27A5, SLC2A2, SLC2A9, SLC38A3, SLC38A4, SLC39A5, SLC44A4, SLC45A1, SLC47A1, SLC5A1, SLC67A1, SLC6A13, SLC6A19, SLC7A2, SNAP91, SNPH, SNURF, SOAT2, SPARCL1, SPHKAP, SPINT1, SPOCK1, SPOCK2, SPP2, SPTB, SPTBN2, SPTBN4, SRCIN1, SRD5A2, SRGAP3, ST14, STRIP2, STXBP1, SULT2A1, SUN3, SUSD4, SYBU, SYP, SYT11, SYT5, TCEA3, TDRKH, TENM2, TF, THY1, TIAM1, TLCD2, TM4SF5, TMC4, TMCC2, TMEM130, TMEM132A, TMEM25, TMEM35A, TMEM45B, TMEM59L, TMEM63C, TMEM79, TMEM82, TMIGD1, TMOD2, TNK1, TPPP, TREH, TRHDE, TRIM31, TRIM46, TRNP1, TRPM3, TSPAN8, TSPOAP1, TSPYL4, TTC22, TTPA, TTR, TTYH1, TUB, TUBAL3, UBE2QL1, UGT1A9, UGT3A2, ULBP1, UNC13C, UNC80, UPB1, VAMP1, VIL1, VTN, VWA5A, VWA5B2, WASF3, WNK2, WSCD2, XKR9, ZCCHC18, ZFYVE28, ZNF365

Column: media-4.xlsx-outlier_cca1_2_genes-gi_wgcna
Genes (191): ABCC2, ACMSD, ACOT12, AFMID, AGAP2, AGT, AJM1, ALDOC, ANKRD13D, ANXA8L1, AOC1, APOH, APOL3, APOM, ARHGEF4, ARMCX2, ASL, ASS1, ATP1A2, B3GNT3, B4GALNT4, B4GALT2, BCL11A, CA9, CACNA1A, CACNB4, CADM3, CAMK2B, CAMKK1, CARMIL2, CCL28, CCNB2, CD1D, CDH17, CDHR2, CDHR5, CHN1, CIDEC, CLCA1, CLCN4, CLDN3, CLIC5, CLRN3, CNN1, CNTN1, CNTN4, CNTNAP1, CPLX2, CREB3L3, CTSC, CYP2E1, CYP4B1, DES, DGKB, DGKG, DHTKD1, DNAJC22, DNASE1L3, DPT, DSP, DUSP26, EFR3B, ENHO, ENTPD8, EPHB6, EPS8L3, ERN2, F2, F2RL1, F5, FABP1, FAIM2, FAM3D, FMO5, FSD1, GCH1, GGT7, GNAO1, GPA33, GPM6A, HAAO, HECW1, HKDC1, HNF4G, HOGA1, HP, HPGD, HSD11B1, HSD17B13, HSD17B6, HSD3B1, HYDIN, IGF1, IGFALS, IGLON5, INAVA, INMT, IRF6, ITIH4, JCHAIN, KCNA3, KCNAB2, KCNC3, KLF4, KLF5, KYNU, LARP6, LPO, MAG, MALL, MBP, MED12L, MISP, MKI67, MOGAT3, MS4A18, MST1R, MTARC1, MYB, MYO7B, MYRFL, MYZAP, NEURL1, NEURL3, NLGN3, NOVA1, NR1I2, NRXN1, OSGIN1, OTUD7A, P4HTM, PCBD1, PCK1, PEMT, PFKFB1, PIGR, PLEKHG6, PLG, PLSCR1, PNCK, PPP1R14D, PRKCB, PRSS27, PTPRH, PTPRN2, PYCARD, RASEF, RGS7BP, RIMS1, SCN1A, SCN2B, SCN3A, SCRN1, SEC16B, SFTPD, SGTB, SLC18A1, SLC23A1, SLC25A47, SLC27A2, SLC38A4, SLC8A2, SLC9A5, SNAP91, SPARCL1, SPINT1, SPTBN2, ST14, STMN2, STYK1, SULT2A1, SYBU, SYT7, TCEA3, TFF3, THY1, TIAM1, TM4SF20, TMEM150B, TMEM79, TMEM82, TNK1, TRIM38, TTC22, TTYH1, TUB, UGT1A9, UGT2B7, VAMP1, VWA5A, ZG16

Column: media-4.xlsx-outlier_cca1_2_genes-lu_wgcna
Genes (606): A3GALT2, AADAC, ABCB4, ABCC8, ABCG4, ABHD14B, ACAD11, ACE2, ACOX2, ACSM1, ACSM5, ADAM22, ADAMDEC1, ADCY2, ADCY8, ADORA1, AFMID, AGAP2, AGMO, AGR2, AGT, AGXT, AHI1, AIFM3, AJAP1, AJM1, AKAP6, AKR7A3, ALB, ALDH1B1, ALDOB, ALDOC, ALPI, AMER2, AMPH, ANK2, ANKRD13D, ANPEP, ANXA13, ANXA8L1, AOC1, AP1M2, APBB1, APLP1, APOA2, APOA4, APOB, APOC1, APOL3, APOM, AQP4, AQP7, ARG2, ARHGAP20, ARHGAP44, ARHGEF4, ARHGEF9, ARMCX2, ARPP21, ASGR1, ASGR2, ASIC2, ASIC4, ASL, ASPG, ASPNAT, ASS1, ATP10B, ATP13A4, ATP1A2, ATP1B2, ATP6V0E2, AZGP1, B3GNT3, B4GALNT4, B4GALT2, BCL11A, BEND6, BRSK1, BSN, C1QL3, C4BPA, C4BPB, C5, C8G, C9, CA11, CA3, CACNA1A, CACNA1G, CACNB3, CACNB4, CADM3, CADPS, CAMK1G, CAMK2A, CAMKK1, CAMTA1, CARMIL2, CARMIL3, CASKIN1, CASZ1, CBARP, CBS, CCDC136, CCL24, CCL28, CCNB2, CD1D, CD36, CDA, CDC50B, CDH17, CDH2, CEACAM1, CELSR3, CFI, CHD5, CHGB, CHL1, CHN1, CHST1, CHST10, CIDEC, CLCA1, CLDN15, CLDN3, CLDN7, CLIP3, CLSTN2, CLSTN3, CNKSR1, CNKSR2, CNN1, CNR1, CNTFR, CNTN1, CNTN2, CNTN4, CNTNAP1, COL18A1, CORO2B, CP, CPLX2, CPNE6, CPNE9, CRIP1, CRP, CSPG5, CTH, CTSC, CX3CL1, CYP1A1, CYP2E1, CYP46A1, CYP4B1, CYTIP, DAGLA, DCLK1, DES, DGKB, DGKG, DHRS4, DHTKD1, DISP2, DLG2, DLG4, DLGAP1, DMTN, DNAJC22, DNASE1L3, DNM1, DPEP1, DPF1, DPP4, DPT, DPYSL4, DSP, DTNA, DUSP26, DZANK1, EFR3B, ENHO, ENO2, ENPEP, EPCAM, EPDR1, EPHB1, EPHB6, EPHX2, ESRP1, ESRP2, ETNK2, F11, F2, F2RL1, F5, FABP2, FABP7, FADS6, FAH, FAIM2, FAM171B, FAM181B, FAM3B, FAM3D, FAT3, FBP1, FBXL16, FBXO41, FCGBP, FETUB, FGFR4, FGG, FGL1, FJX1, FMN2, FMO1, FMO3, FMO4, FMO5, FRMPD4, FXYD7, GABBR1, GABBR2, GALNT16, GALNT17, GARNL3, GATA4, GATA5, GCGR, GCH1, GGT7, GIPC2, GLDC, GLRB, GLYCTK, GNAO1, GNG3, GNMT, GPLD1, GPM6A, GPM6B, GPR162, GPR85, GPRASP2, GPRC5A, GPRC5B, GPSM1, GRIA3, GRIK4, GRIK5, GRIN1, GRM3, GRM7, GSTA1, GSTA3, GUCA2A, GUCA2B, GUCY2C, HAL, HAMP, HAP1, HECW1, HGFAC, HHLA2, HKDC1, HMGCS2, HNF1B, HOGA1, HP, HPGD, HPN, HPX, HSD11B1, HSD17B13, HYDIN, IGF1, IGF2BP2, IGFBP1, IGLON5, IGSF5, IGSF9, IGSF9B, IL22RA1, INAVA, INMT, IRF6, IYD, JCHAIN, JPH1, KCNA2, KCNA3, KCNAB2, KCNAB3, KCNC3, KCNC4, KCNH2, KCNMA1, KCNN2, KIAA0408, KIF3C, KLF4, KLF5, KRT18, KRT19, KRT20, KRT8, KYNU, L1CAM, LAD1, LAMP3, LARP6, LCAT, LGALS2, LGI1, LGI2, LGI3, LGI4, LHFPL4, LINGO1, LIPH, LMTK1, LPO, LRCH2, LRFN1, LRRC4, LRRC4B, LRRC73, LRRN1, LRRTM3, LRRTM4, MAG, MAGEE1, MAGEE2, MALL, MAOB, MAP1A, MAP2, MAP6, MAST1, MAT1A, MBP, MED12L, MEP1A, MGAM, MIGA1, MINAR2, MISP, MKI67, MLIP, MLLT11, MPP3, MS4A8, MST1R, MTARC1, MTCL1, MTCL3, MYO3B, MYPOP, MYRFL, MYZAP, NAALADL1, NACAD, NAP1L2, NAPB, NBEA, NCAM1, NCS1, NDRG4, NEFL, NEFM, NELL2, NEURL1, NEURL3, NFASC, NLGN3, NLRP6, NMNAT2, NOVA1, NPC1L1, NPTX1, NPTXR, NR5A2, NRCAM, NRGN, NRIP3, NRXN1, NSG1, NSG2, NTRK2, NTRK3, OLFM1, OLIG1, OSGIN1, OTUD7A, P4HTM, PANX2, PAQR8, PBLD, PCBD1, PCDH20, PCDH7, PCDH9, PCDHAC2, PCK1, PCSK2, PCSK6, PCYT1B, PDIA5, PDZD4, PDZK1, PEMT, PERP, PFKFB1, PFN2, PGLYRP2, PHACTR1, PHKG1, PHYHIPL, PIGR, PITPNM3, PLAC8, PLB1, PLCD4, PLCH2, PLEKHG6, PLP1, PLPPR2, PLPPR4, PLSCR1, PLXNA3, PLXNB3, PMP22, PNPLA3, PODXL2, PON1, PON3, PPFIA3, PPP1R9A, PPP2R2C, PRDM8, PRKAR1B, PRKCB, PROC, PRR15, PRR18, PRR36, PRRT1, PTK6, PTPN5, PTPRH, PTPRN, PTPRN2, PTPRZ1, PYCARD, PZP, RAB3A, RASEF, RASGRF1, RBM47, RBP4, RDH16, RELL2, RGN, RGS17, RGS7BP, RIMS2, RNF112, ROS1, RTN1, RTN2, RTP3, RYR2, SACK1E, SACS, SALL2, SARDH, SCG5, SCIN, SCN2A, SCN3A, SCRN1, SDCBP2, SDS, SEC14L3, SEC16B, SEMA3B, SEPTIN3, SEPTIN5, SERPINA6, SERPINA7, SERPIND1, SERPINF2, SEZ6L2, SFTPB, SFTPC, SFTPD, SGIP1, SGTB, SH2D4A, SH3GL2, SH3GL3, SHF, SHISA4, SHISA6, SHISA8, SHMT1, SI, SLC10A1, SLC12A5, SLC17A2, SLC1A3, SLC22A17, SLC22A2, SLC23A1, SLC25A47, SLC26A1, SLC26A3, SLC27A2, SLC27A5, SLC2A3, SLC2A9, SLC38A4, SLC39A5, SLC45A1, SLC5A1, SLC67A1, SLC6A13, SLC6A14, SLC7A2, SLC8A3, SLC9A5, SLURP2, SNAP91, SNCA, SNURF, SORCS3, SPARCL1, SPINT1, SPMAP2L, SPRN, SPTB, SPTBN2, SPTBN4, ST14, STK32C, STMN2, STRIP2, STXBP1, STXBP5L, STYK1, SULT2A1, SUSD4, SV2A, SYBU, SYN2, SYP, SYT1, SYT11, SYT7, TDRKH, TF, THY1, TLCD2, TM4SF4, TMC4, TMCC2, TMEFF1, TMEFF2, TMEM132A, TMEM150B, TMEM35A, TMEM45B, TMEM59L, TMEM79, TMEM82, TMIGD1, TMOD2, TNK1, TPPP, TREH, TRIM31, TRIM46, TRIM9, TRNP1, TRPM3, TSPAN8, TSPYL4, TTC22, TTLL7, TTR, TUB, UGT1A9, VAMP1, VIL1, VSNL1, VTN, VWA5A, VWA5B2, WASF3, WNK2, WSCD2, ZFYVE28, ZG16, ZNF365

Column: media-4.xlsx-outlier_cca1_2_genes-hyp_wgcna
Genes (57): ABCB11, ACOX2, ACSM5, AGT, AHSG, ALB, ALDOB, AMBP, ANG, APOA2, APOA4, APOB, APOH, AQP4, BHMT, CFI, CYP2E1, CYP4B1, ETNPPL, F12, F2, FGB, FMO3, FMO5, FRMPD1, GC, GPR37L1, GSTA1, HAL, HAMP, HEPACAM, HP, HPX, INMT, ITIH1, ITIH2, MTARC1, OGDHL, PCK1, PCYT1B, PLXNB3, PTGDS, RGN, SDS, SERPINA6, SERPINC1, SERPIND1, SERPINF2, SHMT1, SLC13A4, SLC27A2, SLC38A3, SLC38A4, SLC47A1, SLC6A13, SPOCK3, SRPK3

Column: media-4.xlsx-outlier_cca1_2_genes-liv_wgcna
Genes (333): A1BG, AADAC, AADAT, ABCB11, ABCB4, ABCC2, ABCG8, ABHD14B, ACAD11, ACMSD, ACOT12, ACOX2, ACSL6, ACSM1, ACSM5, ACTL6B, ADAM11, ADAM23, ADH4, ADH6, ADORA1, ADTRP, AFMID, AGMAT, AGMO, AGT, AGXT, AGXT2, AKR1B10, AKR1D1, AKR7A3, ALB, ALDH1B1, ALDH8A1, ALDOB, AMBP, AMDHD1, ANG, ANKRD13D, ANKS4B, ANPEP, ANXA8L1, APCS, APLP1, APOA4, APOC3, APOH, APOL3, AQP8, AQP9, ARHGEF9, ASGR2, ASL, ASPDH, ASPG, ASS1, ATP2B2, AZGP1, BHMT, BHMT2, BSN, BTNL2, C4BPB, C5, C8A, CA3, CA5A, CABP1, CAMKK1, CARMIL2, CARMIL3, CBS, CCL16, CCL24, CD1D, CD36, CDA, CDH2, CEACAM1, CFI, CGAS, CIDEC, CLCN4, CLDN15, CLDN2, CLDN3, COL18A1, CP, CPB2, CPS1, CREB3L3, CRIP1, CRP, CTH, CTSC, CYP1A2, CYP26A1, CYP2E1, CYP4B1, CYP7A1, CYP8B1, CYTIP, DHRS4, DHTKD1, DIO1, DMGDH, DNAJC22, DNM1, DPYS, DRP2, EFR3B, ELOVL2, ENPEP, EPCAM, EPHB6, EPHX2, ESRP2, ETNK2, ETNPPL, F12, F2, F5, F7, F9, FABP1, FABP7, FADS6, FAH, FAM3B, FBP1, FCGBP, FETUB, FGA, FGFR4, FGG, FGL1, FMO1, FMO3, FMO4, FMO5, FNDC5, GABBR1, GC, GCGR, GCH1, GIMD1, GJB1, GLOD5, GLYAT, GLYCTK, GNMT, GOLT1A, GPLD1, GPM6A, GPRASP2, GSTA1, GUCA2B, HAL, HAO1, HAO2, HGD, HGFAC, HJV, HMGCS2, HNF1B, HNF4A, HNF4G, HOGA1, HP, HPD, HPGD, HPX, HSD11B1, HSD17B13, HSD17B2, HSD17B6, IDO2, IGF1, IGFALS, IGFBP1, IHH, INHBC, INHBE, INMT, INSYN1, ITIH1, ITIH2, ITIH4, IYD, JCHAIN, KCNN2, KLF4, KMO, KRT18, KRT8, KYNU, LCAT, LEAP2, LGALS2, LINGO1, LIPC, LRRN1, MAG, MAOB, MAT1A, MBL2, MKI67, MMD2, MST1R, MTARC1, MTTP, MYZAP, NAGS, NELL2, NLRP6, NR0B2, NR5A2, NTRK2, OGDHL, OLFM1, OLFM2, ONECUT1, ORM1, OSBP2, OSGIN1, OTC, OTUD7A, P4HTM, PAH, PBLD, PCBD1, PCDHGB1, PCK1, PCSK6, PCSK9, PDZD4, PDZK1, PERP, PFN2, PGLYRP2, PIPOX, PKLR, PLAC8, PLCH2, PLEKHG6, PLG, PNPLA3, PON1, PON3, PPFIA3, PPP1R3G, PRKCB, PRODH2, PTPRN2, PYCARD, PZP, RBM47, RDH16, RGN, SAA4, SALL1, SARDH, SCN8A, SDS, SEPTIN3, SERPINA11, SERPINA4, SERPINA6, SERPINA7, SERPIND1, SERPINF2, SH2D4A, SHMT1, SLC10A1, SLC13A4, SLC15A1, SLC17A2, SLC17A4, SLC1A2, SLC22A1, SLC22A2, SLC23A1, SLC25A47, SLC26A1, SLC27A2, SLC27A5, SLC2A2, SLC2A9, SLC38A4, SLC39A5, SLC5A4, SLC67A1, SLC6A13, SLC7A2, SMLR1, SNAP91, SNURF, SOAT2, SPHKAP, SPTBN2, SRCIN1, SRD5A2, ST14, STXBP1, SUN3, TAT, TCEA3, TDO2, THRSP, THSD7B, THY1, TLCD2, TMEM132A, TMEM25, TMEM79, TMEM82, TMPRSS6, TRNP1, TSPAN8, TTC36, TTPA, TTR, UGT2A3, UGT2B17, UGT2B7, UGT3A2, ULBP1, UNC93A, UPB1, URAD, UROC1, XKR9, ZCCHC18

Column: media-4.xlsx-outlier_cca1_2_genes-kid_DE
Genes (608): AADAC, AADAT, ABCB11, ABCB4, ABCC2, ABCC8, ABHD14B, ACAD11, ACE2, ACMSD, ACOT12, ACOX2, ACSM1, ACSM5, ADAM22, ADCY1, ADH4, ADORA1, ADTRP, AFMID, AGAP2, AGMAT, AGMO, AGT, AGXT2, AHI1, AIFM3, AJM1, AK4, AK5, AKAP6, AKR1B10, AKR7A3, ALB, ALDH1B1, ALDH8A1, ALDOB, ALDOC, ANG, ANGPTL3, ANK1, ANK2, ANKRD13D, ANKS4B, ANPEP, ANXA8L1, AP1M2, APBB1, APC2, APLP1, APOA2, APOA4, APOB, APOC1, APOC2, APOC3, APOH, APOL3, APOM, AQP4, AQP7, ARG2, ARHGAP20, ARHGAP44, ARHGEF4, ARHGEF9, ARMCX2, ASGR2, ASIC2, ASL, ASPDH, ASPG, ASPHD2, ASS1, ATP10B, ATP1A2, ATP1B2, ATP2B2, ATP2B3, ATP6V0E2, AZGP1, B3GAT1, B4GALT2, BCAN, BCO1, BHMT, BHMT2, BRSK2, BSN, C1QL3, C5, C8G, C9, CA11, CA3, CABP1, CACNA1A, CACNA1G, CACNB3, CAMTA1, CARMIL2, CARMIL3, CASZ1, CBARP, CBS, CCDC136, CCL16, CCNB2, CD1D, CD36, CDA, CDC50B, CDH1, CDH2, CDH22, CDHR2, CDHR5, CEACAM1, CELSR3, CFI, CGAS, CHD5, CHN1, CHRNA4, CHST1, CIDEC, CLCN4, CLDN15, CLDN2, CLDN3, CLDN7, CLIC5, CLIP3, CLRN3, CLSTN3, CNKSR1, CNKSR2, CNTFR, CNTN1, CNTNAP1, COL18A1, CORO2B, CP, CPB2, CPNE9, CREB3L3, CRIP1, CSDC2, CTH, CTNND2, CTSC, CX3CL1, CYP1A1, CYP26A1, CYP2E1, CYP46A1, CYP4B1, CYTIP, DAGLA, DES, DGKB, DHRS4, DHTKD1, DIO1, DLG2, DLG4, DLGAP1, DMGDH, DMTN, DNAJC22, DNAJC6, DNASE1L3, DNM1, DOCK3, DPEP1, DPM2, DPP4, DPT, DPYS, DPYSL4, DSP, DTNA, DZANK1, EFR3B, ELOVL2, ENHO, ENO2, ENPEP, ENTPD8, EPCAM, EPDR1, EPHB6, EPHX2, ESRP1, ESRP2, ETNK2, ETNPPL, EXTL1, F13B, F2RL1, F5, F7, FABP7, FADS6, FAH, FAM171B, FAM181B, FAM3B, FAM3D, FBP1, FBXO44, FCGBP, FETUB, FGA, FGB, FGFR4, FGG, FGL1, FJX1, FMO1, FMO3, FMO4, FMO5, FRMPD1, FRRS1L, FSD1, FTCD, GABBR1, GABBR2, GABRA4, GALNT9, GARNL3, GCGR, GGT7, GIMD1, GIPC2, GJB1, GLDC, GLOD5, GLYAT, GLYCTK, GNAO1, GNG3, GNMT, GOLT1A, GPA33, GPLD1, GPM6A, GPM6B, GPR162, GPRASP2, GPRC5A, GPRC5B, GPSM1, GRIK5, GSTA1, GSTA3, GUCA2A, GUCA2B, HAAO, HAL, HAO2, HAP1, HGD, HGFAC, HHLA2, HKDC1, HMGCS2, HNF1A, HNF1B, HNF4A, HNF4G, HOGA1, HP, HPD, HPGD, HPN, HPX, HSD11B1, HSD17B13, HSD17B6, HSD3B1, HYDIN, IDO2, IGF2BP2, IGFALS, IGLON5, IGSF5, IGSF9, IGSF9B, IHH, IL22RA1, INAVA, INHBC, INHBE, INMT, IRF6, ITIH1, ITIH4, IYD, JCHAIN, KCNA2, KCNC3, KCNC4, KCNH2, KCNH3, KCNN2, KIF3C, KIF5C, KIRREL3, KLF4, KLF5, KLHL34, KMO, KRT18, KRT19, KRT20, KRT8, KYNU, L1CAM, LAD1, LARP6, LCAT, LCT, LINGO1, LMTK1, LRFN1, LRRC73, LRRN1, MAG, MAGEE1, MAGEE2, MAGI2, MAOB, MAP1A, MAP1B, MAP2, MAP6, MAT1A, MBP, MED12L, MEGF10, MEP1A, MEP1B, MGAM, MIGA1, MINAR2, MISP, MLLT11, MOGAT3, MPPED1, MT3, MTARC1, MTCL1, MTTP, MYO3B, MYO7B, MYPOP, MYZAP, NAALADL1, NACAD, NAGS, NAP1L2, NAPB, NBEA, NCAM1, NCS1, NDRG4, NEURL1, NEURL3, NLRP6, NOVA1, NPTXR, NR0B2, NR1H4, NR1I2, NRCAM, NRGN, NRXN1, NSG1, NTM, NTRK2, OGDHL, OLFM1, OPCML, OSBP2, OSGIN1, OSR2, P4HTM, PAH, PANX2, PAQR8, PBLD, PCBD1, PCDH7, PCK1, PCSK6, PCSK9, PDIA5, PDZD4, PDZK1, PEMT, PERP, PFKFB1, PFN2, PHACTR1, PHYHIP, PHYHIPL, PIGR, PIPOX, PITPNM3, PKLR, PLAC8, PLCD4, PLCH2, PLEKHG6, PLG, PLP1, PLPPR4, PLSCR1, PLXNA3, PMP22, PNCK, PNLIPRP2, PNPLA3, PODXL2, POF1B, PON1, PON3, PPFIA3, PPP1R3G, PPP1R9A, PPP2R2B, PPP2R2C, PRAP1, PRKAR1B, PRLR, PROC, PRODH2, PROZ, PRR15, PRRT3, PRSS27, PTGDS, PTK6, PTPRH, PTPRN, PYCARD, PZP, QPRT, RAB3A, RASD2, RASEF, RASGRF1, RBM47, RBP2, RBP4, RDH16, RELL2, RGN, ROS1, RPS6KL1, RTN2, RTN4R, RTP3, RUNDC3A, SAA4, SACS, SALL1, SALL2, SARDH, SCG5, SCIN, SCN8A, SDCBP2, SDS, SEMA3B, SEPTIN5, SERPINA4, SERPINA6, SERPINA7, SERPINC1, SERPINF2, SEZ6, SEZ6L2, SGIP1, SGTB, SH2D4A, SH3GL2, SHANK1, SHF, SHISA4, SHISA6, SHMT1, SI, SLC10A1, SLC12A5, SLC13A4, SLC17A1, SLC17A2, SLC17A4, SLC22A1, SLC22A17, SLC22A2, SLC23A1, SLC25A47, SLC26A1, SLC27A2, SLC27A5, SLC2A2, SLC2A9, SLC38A3, SLC38A4, SLC39A5, SLC44A4, SLC45A1, SLC47A1, SLC5A1, SLC67A1, SLC6A13, SLC6A19, SLC7A2, SNAP91, SNPH, SNURF, SOAT2, SPARCL1, SPHKAP, SPINT1, SPOCK1, SPOCK2, SPP2, SPTB, SPTBN2, SPTBN4, SRCIN1, SRD5A2, SRGAP3, ST14, STRIP2, STXBP1, SULT2A1, SUN3, SUSD4, SYBU, SYP, SYT11, SYT5, TCEA3, TDRKH, TENM2, TF, THRSP, THY1, TIAM1, TLCD2, TM4SF5, TMC4, TMCC2, TMEM130, TMEM132A, TMEM25, TMEM35A, TMEM45B, TMEM59L, TMEM63C, TMEM79, TMEM82, TMIGD1, TMOD2, TNK1, TPPP, TREH, TRHDE, TRIM31, TRIM46, TRNP1, TRPM3, TSPAN8, TSPOAP1, TSPYL4, TTC22, TTC36, TTPA, TTR, TTYH1, TUB, TUBAL3, UBE2QL1, UCHL1, UGT1A9, UGT3A2, ULBP1, UNC13C, UNC80, UPB1, VAMP1, VIL1, VTN, VWA5A, VWA5B2, WASF3, WNK2, WSCD2, XKR9, ZCCHC18, ZFYVE28, ZNF365

Column: media-4.xlsx-outlier_cca1_2_genes-gi_GO
Genes (716): A3GALT2, AADAC, ABCB4, ABCC2, ABCC8, ABCG4, ABCG5, ABCG8, ABHD14B, ACAD11, ACE2, ACMSD, ACOT12, ACOX2, ACSL6, ADAM11, ADAM23, ADAMDEC1, ADCY2, ADCY8, ADCYAP1R1, ADGRG7, ADH4, ADH6, ADTRP, AFMID, AGAP2, AGMAT, AGMO, AGR2, AGT, AHI1, AHSG, AJM1, AK4, AKAP6, AKR7A3, ALB, ALDH1B1, ALDH8A1, ALDOB, ALDOC, ALPI, AMPH, ANG, ANK2, ANKRD13D, ANKS4B, ANPEP, ANXA13, ANXA8L1, AOC1, AP1M2, AP3B2, APBA1, APBA2, APBB1, APLP1, APOA2, APOA4, APOB, APOC1, APOC2, APOC3, APOH, APOL3, APOM, AQP4, AQP7, ARG2, ARHGAP20, ARHGAP44, ARHGEF4, ARHGEF9, ARMCX2, ASAH2, ASGR2, ASIC4, ASL, ASPDH, ASS1, ATP10B, ATP1A2, ATP1B2, ATP2B3, ATP6V0E2, AZGP1, B3GNT3, B4GALNT4, B4GALT2, BCL11A, BCO1, BEST4, BHMT, BHMT2, BRSK1, BSN, BTN3A3, BTNL2, C8G, CA3, CA9, CABP1, CACNA1A, CACNA1B, CACNA1E, CACNA1G, CACNB3, CACNB4, CACNG7, CADM3, CADPS, CAMK2B, CAMKK1, CAMTA1, CARMIL2, CARMIL3, CASZ1, CBARP, CBS, CCDC136, CCL16, CCL24, CCL28, CCNB2, CD1D, CD36, CDA, CDC50B, CDH1, CDH17, CDH2, CDHR2, CDHR5, CDX2, CELF3, CELF4, CELSR3, CFI, CHD5, CHGA, CHGB, CHL1, CHN1, CHST1, CIDEC, CLCA1, CLCN4, CLDN15, CLDN2, CLDN3, CLDN7, CLIC5, CLIP3, CLRN3, CLSTN3, CNKSR1, CNN1, CNR1, CNTFR, CNTN1, CNTN4, CNTNAP1, COL18A1, CORO2B, CP, CPLX2, CPNE9, CPS1, CREB3L3, CRIP1, CRMP1, CRP, CSDC2, CTH, CTNNA2, CTSC, CX3CL1, CYP1A1, CYP2E1, CYP4B1, CYTIP, DAGLA, DCLK1, DES, DGKB, DGKG, DHRS4, DHTKD1, DISP2, DLG2, DLG4, DMBT1, DMGDH, DMTN, DNAJC22, DNAJC6, DNASE1L3, DNM1, DOCK3, DPEP1, DPF1, DPP4, DPT, DPYSL4, DSP, DTNA, DUSP26, DZANK1, EFR3B, ELAVL2, ELAVL4, ELOVL4, ENHO, ENO2, ENPEP, ENPP7, ENTPD8, EPCAM, EPHB6, EPHX2, EPS8L3, ERN2, ESRP1, ESRP2, ETNK2, F13B, F2, F2RL1, F5, FABP1, FABP2, FABP6, FAH, FAIM2, FAM171B, FAM3B, FAM3D, FAT3, FBP1, FBXL16, FBXO41, FCGBP, FETUB, FGFR4, FJX1, FMO1, FMO4, FMO5, FRMPD1, FRMPD4, FSD1, FXYD7, GABBR1, GABRD, GAL3ST2, GAP43, GARNL3, GAS7, GATA4, GATA5, GC, GCG, GCH1, GCNT3, GGT6, GGT7, GIMD1, GIPC2, GJB1, GLDC, GLOD5, GLYCTK, GNAO1, GNG3, GNMT, GOLT1A, GPA33, GPLD1, GPM6A, GPM6B, GPR37L1, GPR85, GPRASP2, GPRC5A, GPRC5B, GPRIN1, GPSM1, GRIK5, GRIN1, GSTA1, GSTA3, GUCA2A, GUCA2B, GUCY2C, HAAO, HABP2, HAL, HAO2, HAP1, HCN2, HECW1, HGD, HGFAC, HHLA2, HKDC1, HMGCS2, HNF1A, HNF1B, HNF4A, HNF4G, HOGA1, HP, HPGD, HPN, HSD11B1, HSD17B13, HSD17B2, HSD17B6, HSD3B1, HYDIN, IGF1, IGF2BP2, IGFALS, IGLON5, IGSF5, IGSF9, IGSF9B, IHH, IL22RA1, INAVA, INHBE, INMT, IRF6, ISX, ITIH4, IYD, JCHAIN, JPH1, JPH4, KCNA2, KCNA3, KCNAB2, KCNAB3, KCNC3, KCNH2, KCNJ3, KCNMA1, KIAA0408, KIF3C, KIF5A, KIF5C, KLF4, KLF5, KMO, KRT18, KRT19, KRT20, KRT8, KYNU, L1CAM, LAD1, LARP6, LCAT, LCT, LEAP2, LGALS2, LGALS4, LGI1, LGI4, LINGO1, LIPH, LMTK1, LPO, LRCH2, LRFN1, LRRC4, LRRC4B, LRRC73, LRRN2, LRRTM1, MAG, MAGEE1, MAGEE2, MALL, MAOB, MAP1A, MAP1B, MAP2, MAP6, MAPK8IP2, MAST1, MBP, MED12L, MEP1A, MEP1B, MGAM, MIGA1, MINAR2, MISP, MKI67, MLLT11, MMP7, MOGAT3, MPP3, MS4A10, MS4A12, MS4A18, MS4A8, MST1R, MT3, MTARC1, MTCL1, MTTP, MTUS2, MUC2, MYB, MYO3B, MYO7B, MYPOP, MYRFL, MYT1, MYZAP, NAALADL1, NACAD, NAGS, NAPB, NBEA, NCAM1, NCAM2, NCS1, NDRG4, NEFM, NELL2, NEURL1, NEURL3, NEUROD1, NFASC, NLGN3, NLRP6, NOVA1, NPC1L1, NPTX1, NR0B2, NR1H4, NR1I2, NR5A2, NRCAM, NRGN, NRN1, NRSN1, NRXN1, NSG1, NSG2, OLFM1, OLFM4, OMG, OPCML, OSBP2, OSGIN1, OSR2, OTC, OTUD7A, P4HTM, PANX2, PAQR8, PBLD, PCBD1, PCDH10, PCDH20, PCDH7, PCDHAC2, PCK1, PCSK2, PCSK6, PCSK9, PDIA5, PDZD4, PDZK1, PEMT, PERP, PFKFB1, PFN2, PGLYRP2, PHACTR1, PHKG1, PIGR, PIPOX, PITPNM3, PKLR, PLA2G12B, PLAC8, PLB1, PLCD4, PLCH2, PLEKHG6, PLG, PLP1, PLPPR2, PLPPR4, PLSCR1, PLXNA3, PLXNB3, PMP22, PNCK, PNLIPRP2, PNMA8B, PODXL2, POF1B, PON3, PPFIA3, PPP1R14D, PPP1R9A, PRAP1, PRKAR1B, PRKCB, PRLR, PRR15, PRRT1, PRSS27, PTK6, PTPN5, PTPRH, PTPRN, PTPRN2, PYCARD, QPRT, RAB3A, RASEF, RASGRF1, RBFOX3, RBM47, RBP2, RBP4, RDH16, REG4, RELL2, RGN, RGS7BP, RIMBP2, RIMS1, RIMS2, RNF112, ROS1, RTN1, RTN2, RUNDC3A, RYR2, SACK1E, SACS, SALL1, SALL2, SAMD14, SCG2, SCG3, SCG5, SCIN, SCN1A, SCN2B, SCN3A, SCRN1, SDCBP2, SEC16B, SEMA3B, SEPTIN3, SEPTIN5, SERPINA6, SERPINF2, SEZ6L2, SFTPD, SGIP1, SGTB, SH2D4A, SH3GL2, SHANK1, SHF, SHMT1, SI, SLC10A1, SLC15A1, SLC17A2, SLC17A4, SLC18A1, SLC22A17, SLC22A2, SLC23A1, SLC25A47, SLC26A1, SLC26A3, SLC27A2, SLC27A5, SLC29A4, SLC2A2, SLC2A3, SLC2A9, SLC38A4, SLC39A5, SLC44A4, SLC5A1, SLC5A4, SLC67A1, SLC6A13, SLC6A14, SLC6A19, SLC7A2, SLC8A2, SLC8A3, SLC9A5, SLITRK3, SMLR1, SNAP25, SNAP91, SNCA, SNPH, SNURF, SOAT2, SOX10, SPARCL1, SPHKAP, SPINT1, SPOCK2, SPTB, SPTBN2, SPTBN4, SRCIN1, SRGAP3, SRPK3, ST14, ST18, STMN2, STMN3, STMN4, STXBP1, STYK1, SULT1B1, SULT2A1, SUN3, SUSD4, SV2A, SYBU, SYN1, SYN2, SYP, SYT1, SYT11, SYT13, SYT4, SYT5, SYT7, TAGLN3, TCEA3, TDRKH, TF, TFF3, THY1, TIAM1, TLCD2, TLCD3B, TM4SF20, TM4SF4, TM4SF5, TMC4, TMCC2, TMEM130, TMEM132A, TMEM150B, TMEM151B, TMEM236, TMEM25, TMEM45B, TMEM59L, TMEM79, TMEM82, TMIGD1, TMPRSS15, TNK1, TPPP, TREH, TRIM31, TRIM38, TRIM46, TRNP1, TSPAN8, TSPOAP1, TSPYL4, TTC22, TTC36, TTR, TTYH1, TUB, TUBAL3, UCHL1, UGT1A9, UGT2A3, UGT2B17, UGT2B7, UGT3A2, ULBP1, UNC13A, UNC80, UPB1, URAD, VAMP1, VGF, VIL1, VTN, VWA5A, VWA5B2, WASF3, WNK2, WSCD2, XKR9, ZCCHC18, ZG16, ZNF365, ZNF536
